Gene lists read by software from the paper's tables and supplementary files (Rummagene). Names were converted to human gene symbols, whatever the organism studied; row order is not kept.

Genes (26): BOC, APLP1, AXL, AMBP, ANXA4, ANGPTL7, ADAMTS13, BAG6, AZU1, ALDH1A1, ADM, APEX1, AGRP, NPPB, AHCY, ADGRG2, ANPEP, ANGPT1, ACP6, ADGRE2, ANXA11, ACE2, ANGPT2, ANGPTL1, ARG1, ALCAM
Column: 12916_2024_3651_MOESM1_ESM.pdf-17-Short_protein_name

Genes (30): CNTN1, CA5A, CDH5, CLUL1, CLEC5A, CHI3L1, CEACAM8, CCL24, CDH2, CCL3, CHIT1, CD2AP, CHRDL2, CD40LG, CD79B, CASP3, CD1C, CDHR5, CLMP, CD84, CCL16, CCL15, CD4, CD93, CD163, CCDC80, CLSTN2, CCL17, CANT1, CD164
Column: 12916_2024_3651_MOESM1_ESM.pdf-18-CA13

Genes (28): CTRC, CXCL1, CSTB, CRKL, ENPP7, CTSO, CTSD, DAB2, CTSH, ENTPD5, CPB1, FAM3C, EPHB4, FABP2, ENO2, FABP4, CPA1, DLK1, DPP7, CTSL, EGFR, DIABLO, CXCL16, COMT, DCN, CTSZ, DECR1, DDC
Column: 12916_2024_3651_MOESM1_ESM.pdf-19-COL1A1

Genes (17): HDGF, GHRL, FBP1, GLO1, IGFBP1, IDUA, GP6, GRAP2, FCRL1, GLRX, HAO1, ICAM2, GRN, HMOX1, GAL, FKBP4, GDF15
Column: 12916_2024_3651_MOESM1_ESM.pdf-20-FAS

Genes (23): ITGB2, IGFBPL1, IL6R, ITGB1BP2, IL1R1, HAVCR1, IGFBP7, IL6, IL36R, KLK10, IL16, IL27, ITGB7, KLK6, IL17D, IL17RA, KYAT1, IL18, IL1R2, IL1RN, LILRA5, LEP, IL4R
Column: 12916_2024_3651_MOESM1_ESM.pdf-21-IGFBP-2

Genes (27): NQO2, TNFRSF11B, MMP2, MCFD2, NPTXR, MEPE, LRP11, MMP9, LTBR, LRIG1, MARCO, MERTK, MMP7, NECTIN2, NADK, MEP1B, MPO, IKBKG, PAG1, MMP3, NPDC1, SPP1, CCL2, NOMO1, METRNL, MMP12, MB
Column: 12916_2024_3651_MOESM1_ESM.pdf-22-LPL

Genes (25): PDCD1LG2, PAPPA, PCSK9, PI3, SFTPD, PRTN3, PRSS27, RARRES2, PECAM1, PILRB, PGLYRP1, SELPLG, PARP1, PPP1R2, RNASE3, QDPR, PRELP, REN, REG4, HSPG2, RETN, PGF, PRSS8, PTX3, PON3
Column: 12916_2024_3651_MOESM1_ESM.pdf-23-PAI

Genes (28): SNAP23, SERPINA12, SERPINB8, SOD2, TFPI, SORT1, SIGLEC7, SOST, TFF2, TFF3, SSC4D, SPON2, SLAMF7, SUMF2, SEMA3F, KITLG, RTN4R, SERPINB6, SDC4, SCGB3A2, SRC, SPON1, TGM2, SELP, S100P, STK4, TF, SELE
Column: 12916_2024_3651_MOESM1_ESM.pdf-24-ROR1

Genes (25): TYMP, TNFRSF1B, VEGFD, TNFRSF1A, TYRO3, USP8, TRRAP, TNFRSF14, TNFSF13B, TIMP4, THOP1, TNFRSF10C, TNFRSF10B, THPO, VCAN, TNFRSF11A, TXNDC5, VSIG2, TEK, PLAUR, TREML2, TSHB, TNFRSF13B, TINAGL1, TNFRSF10A
Column: 12916_2024_3651_MOESM1_ESM.pdf-25-THBS2

Genes (175): CHI3L1, MMP9, ALDH1A1, LILRA5, MCFD2, IL27, IGFBPL1, IL4R, CD163, METRNL, ANGPT1, COMT, EPHB4, IL17RA, SELPLG, IDUA, FBP1, MARCO, CA13, CLMP, MEP1B, FABP4, CCDC80, GP6, CEACAM8, FAS, LEP, ITGB2, IGFBP7, CCL24, CXCL1, PCSK9, AHCY, NQO2, CLSTN2, ITGB7, IL1R1, BAG6, PAPPA, PECAM1, CCL17, CPA1, IL1RN, ENO2, QDPR, PI3, CCL15, ACP6, MMP2, HAO1, CD1C, AGRP, CDH5, IKBKG, PRTN3, CTSL, CHRDL2, ENTPD5, CSTB, ANXA4, PTX3, ALCAM, ANGPT2, HMOX1, GLRX, AMBP, LPL, FAM3C, GLO1, CD93, CD164, ADGRE2, CCL16, ICAM2, CPB1, NECTIN2, CCL2, MPO, PARP1, CXCL16, PILRB, GAL, DAB2, ANPEP, IL6R, GRN, FCRL1, DIABLO, APLP1, CD4, KYAT1, NADK, ITGB1BP2, MMP7, IL1R2, PRELP, MMP12, TNFRSF11B, PRSS27, ANXA11, CNTN1, IL36R, CHIT1, FKBP4, CCL3, PDCD1LG2, GRAP2, IL16, FABP2, CRKL, DLK1, PGF, CANT1, IGFBP1, ADAMTS13, ADGRG2, CTSH, ENPP7, HDGF, IL17D, CTSZ, NPPB, APEX1, MEPE, CLEC5A, ANGPTL1, MERTK, DDC, MB, LRIG1, PAG1, CASP3, DCN, NOMO1, CTSD, HAVCR1, ANGPTL7, KLK10, PON3, IL6, MMP3, CDH2, CTSO, CDHR5, DECR1, SPP1, CTRC, COL1A1, IL18, CD2AP, ADM, BOC, EGFR, CD40LG, PRSS8, ARG1, AXL, SFTPD, KLK6, NPTXR, LTBR, PPP1R2, GDF15, GHRL, CA5A, LRP11, CLUL1, DPP7, CD84, ACE2, NPDC1, PGLYRP1, CD79B, AZU1, HSPG2
Column: 12916_2024_3651_MOESM1_ESM.pdf-30-Unnamed_0

Genes (60): SELP, SELE, SRC, SNAP23, TREML2, TFPI, XCL1, SCGB3A2, TNFRSF14, TSHB, TNFSF13B, RNASE3, REG4, SUMF2, SPON2, SSC4D, SPON1, VCAN, TYMP, TXNDC5, SEMA3F, RTN4R, SIGLEC7, SERPINB6, SDC4, RETN, VSIG2, ROR1, REN, SERPINB8, SLAMF7, PLAUR, SERPINA12, TNFRSF10A, TFF2, SORT1, TGM2, STK4, TFF3, THPO, VEGFD, TNFRSF10B, TNFRSF13B, TNFRSF1A, KITLG, USP8, TNFRSF1B, TRRAP, TIMP4, TF, THBS2, TYRO3, TINAGL1, TEK, THOP1, TNFRSF11A, S100P, TNFRSF10C, SOST, SOD2
Column: 12916_2024_3651_MOESM1_ESM.pdf-31-RARRES2

Paper: PMC11546556
